Paper: PMC9035670
Source: Rummagene, which extracts columns of genes from supplementary tables. Genes are given as human symbols even where the study used another organism, and not in the table's order.

Column: DataSheet_1.docx-1-Gene_Primer_name
Caption: was performed on freshly isolated PBMC and SVC samples. Antibodies used are listed in **Table S1**  Click here for additional data file
Genes (8): CCL2, CD163, CD68, IL6, IPO8, TNF, TREM1, TREM2
